Source: Rummagene, which extracts columns of genes from supplementary tables. Genes are given as human symbols even where the study used another organism, and not in the table's order.

Genes (13): ABCB5, ABCG2, ALDH1A1, CD177, CD24, CD34, CD38, CD44, CXCR4, LGR5, PROM1, TFRC, THY1
Column: 41392_2021_Article_499.nxml--Marker
Caption: to isolate CSCs-rich subtypes in various types of solid tumors and hematological malignancy, including CD**1**  Surface markers used for the identification of CSCsCD133CD44CD90CD34CD24CD38CD71CD15/SSEA-1CD54/ICAM1CD166/ALCAMCD177ALDH1A1ABCG2ABCB5EpCAMLGR5BMI-1Integrin α6CXCR4Nestin

Paper: PMC7937675
